Paper: PMC6907873
Gene lists read by software from the paper's tables and supplementary files (Rummagene). Names were converted to human gene symbols, whatever the organism studied; row order is not kept.

Column: pcbi.1007538.s004.csv--Predicted_Driver
Caption: and there are 45 validated drivers (see the list of these 45 drivers in **S4 Table**)  List of validated coding drivers with mutations.Validated coding BRCA drivers with mutations which are specific to the cancer condition only.(CSV)  Click here for additional data file
Genes (45): ABL2, AFF1, AR, ARHGEF12, ATM, BCL3, CBFA2T3, CBLB, CD79B, ELN, FANCD2, FBLN2, FES, GATA1, GATA3, GNA11, GRIN2A, ID3, IL7R, ITK, KIT, KLK2, MAP2K2, MYB, NCOR2, NFKB2, NR4A3, NUMA1, PABPC1, PBX1, PDGFRB, PPARG, RANBP2, RET, SDC4, SF3B1, SGK1, SIX1, SPOP, TCF7L2, VAV1, WRN, WT1, XPA, ZFHX3

Column: pcbi.1007538.s001.csv--Predicted_Driver
Caption: List of coding drivers with mutations.Top 200 predicted coding drivers with mutations in breast cancer by CBNA.(CSV)  Click here for additional data file
Genes (199): A2M, ABCA1, ABL1, ACTN2, ACTN4, ACVR1B, ACVR2A, ADAM15, AFF1, AKAP9, ANK3, AP3B1, APOB, APP, AR, ARHGEF12, ARHGEF7, ATM, ATN1, ATR, ATXN1, AXIN1, AXL, BACH2, BCAR1, BMPR2, BRCA2, BTK, C6, CACHD1, CAPN1, CAPN2, CASK, CASP8, CBLB, CDC25C, CDC5L, CDK5RAP1, CEP126, CFH, CHD3, CHGB, CHM, CHUK, CNTNAP2, COL4A1, COL4A2, CREB3L3, CREBBP, CRMP1, DLG1, DLG2, DLGAP4, DMD, DNM1, DNM2, DNMBP, DPP4, DSP, EEF1A1, ELN, ELP1, EP300, ERBIN, EWSR1, FANCD2, FBLN2, FEZ1, FLII, FLNA, FLNB, FLNC, FMR1, FN1, GATA3, GDF9, GNAS, GOLGA3, GPRASP1, GPRASP2, GPS2, GRIN2A, GRM1, HDAC4, HDAC6, HIPK2, HLA-B, HLA-C, HNRNPUL1, HSPG2, HTT, IGF1R, IL16, IL1RAP, ILF3, INSR, IRF3, ITGAV, ITGB2, ITK, ITPR1, ITSN1, JAK1, JAK2, JUP, KCNJ12, KDR, KIT, LAMA2, LRP1, LRP12, LRP2, LRRC41, LYST, MACF1, MAGI3, MAP1B, MAP3K5, MAPK8IP3, MCM10, MCM7, MED12, MET, MYB, MYLK, NCOA6, NCOR2, NLGN3, NOS1, NOTCH1, NR1H2, NTRK1, NUAK1, NUMA1, NUP98, PARD3, PDE4D, PDGFRB, PIK3CA, PIK3R1, PLCG2, PLD1, PLXNB3, POLR2B, PPL, PRKCE, PRKCQ, PRKD2, PRKDC, PROX1, PTCH1, PTEN, PTK2, PTPN12, PTPN13, PTPRC, PTPRF, RANBP2, RB1, RET, RFC1, RFX3, RGS3, ROBO2, ROCK1, RPGR, RPS6KA3, RYR1, SATB1, SETDB1, SF3B1, SH3KBP1, SHANK1, SHANK2, SIN3A, SMARCA4, SMARCC1, SOS2, SPTAN1, STAT4, SYNCRIP, TEK, TGFBI, THBS1, TJP1, TLN1, TOPBP1, TP53, TSC22D1, TTN, TYK2, UBC, UBR1, USP8, VAV3, VCAN, XPOT, XRN1, ZFHX3

Column: pcbi.1007538.s002.csv--Predicted_Driver
Caption: mutations and miRNA cancer drivers (see the list of coding drivers without mutations in **S2 Table**)  List of coding drivers without mutations.Coding BRCA drivers without mutations predicted by CBNA.(CSV)  Click here for additional data file
Genes (151): ACP1, ACTC1, ACVR1, APOA2, ARL4D, ARPC3, ASIP, ATP5MF, AVP, BCL2, C1QBP, C1QTNF1, CALM1, CAMLG, CAPNS1, CBR3, CCDC85B, CCL25, CCL3, CCL4, CCL5, CD247, CD81, CDC42, CDK9, CEBPG, CHMP1B, CHMP4A, CIB1, CNOT7, CSK, CSNK2B, CXCL13, CYCS, DAZAP2, DUSP23, DVL2, DYNLL1, DYNLL2, E2F2, EBI3, EIF4EBP1, ELOB, ERG28, EVL, FADD, FCER1G, FOSL1, FOXA2, FYN, GABARAPL2, GADD45A, GADD45G, GAS1, GATA6, GNA15, GNG13, GRB2, H2AX, HLA-DRA, HMGCL, HOXB7, HSPA1A, HSPA1B, IGF1, IGF2, IL2, IRS2, KLF2, LEF1, LSM2, LSM7, LTB, MAFG, MAP1LC3B, MAPK11, MAPK12, MDFI, MED31, MED9, MTA1, MVD, NEDD8, NFYA, NHERF2, NKX2-1, NME1, NPM1, PAFAH1B2, PBX2, PCNA, PFN1, PFN2, PIN1, PLA2G10, PLSCR1, POLR2E, POMC, PPIA, PPP1CA, PPP1CC, PRMT1, PRSS23, PRTN3, PSME3, PXN, RAB17, RAB5B, RAC1, RASSF1, RBL2, RBPMS, RGS19, RGS2, RHOG, RIBC2, RING1, RIT1, RNF11, RNF216, RNF4, S100A4, SDCBP, SGTA, SIAH2, SMN1, SNIP1, SNRPD3, STMN2, SUMO2, SUMO4, SYNJ2BP, TAF10, TGOLN2, TLX1, TNFRSF14, TNFRSF4, TNFSF10, TNFSF11, TNFSF12, TTR, TUBB2A, TYROBP, UBB, UBD, VHL, VTA1, WNT1, YWHAE, YWHAQ, ZBTB7A
